Source: Rummagene, which extracts columns of genes from supplementary tables. Genes are given as human symbols even where the study used another organism, and not in the table's order.

Genes (632): ABRACL ACP1 ACTB ACTG1 ACTR3 ADRM1 ALOX5AP ANAPC11 ANAPC16 ANKRD28 ANP32A ANP32B ANP32E ANXA1 ANXA11 ANXA2 ANXA5 AP2M1 AP2S1 APOBEC3C ARF6 ARGLU1 ARHGDIB ARID5B ARL6IP1 ARL6IP4 ARL6IP5 ARLN ARPC1B ARPC2 ARPC3 ARPC4 ARPC5 ARPP19 ATP1B3 ATP5F1A ATP5F1B ATP5F1C ATP5IF1 ATP5MC1 ATP5MC2 ATP5MC3 ATP5MF ATP5MG ATP5MJ ATP5PB ATP5PF AURKAIP1 B2M BANF1 BATF BATF2 BBLN BIRC3 BIRC5 BLOC1S1 BRK1 BSG BTF3 BTG1 BTG3 BUB3 BUD31 BZW1 C12orf57 C12orf75 C1QBP CACYBP CALM2 CALM3 CALR CAP1 CAPZA1 CAPZB CARD16 CARHSP1 CBX3 CCDC167 CCDC85B CCL3 CCL4 CCL5 CCNI CCT3 CCT4 CCT5 CCT6A CCT8 CD2 CD22 CD247 CD27 CD37 CD3G CD44 CD48 CD53 CD69 CD7 CD74 CD82 CD8A CDK1 CDK2AP2 CENPF CENPM CENPX CFL1 CFLAR CIAO2B CIRBP CKLF CKS1B CKS2 CLEC2B CLEC2D CLIC1 CLK1 CLTA CMC1 COMMD6 COPE CORO1A CORO1B COTL1 COX17 COX20 COX4I1 COX5A COX5B COX6A1 COX6B1 COX7A2 COX7B COX7C COX8A COXFA4 CR2 CREM CSNK2B CST7 CTLA4 CTSC CTSW CUTA CXCL13 CXCR4 CYBA CYC1 CYCS DCTN3 DDX39A DDX5 DEK DNAJA1 DNAJB1 DNAJC15 DNAJC8 DNAJC9 DNMT1 DNPH1 DTYMK DUSP11 DUSP2 DUSP22 DUSP4 DUT DYNLL1 EDF1 EEF1A1 EEF1B2 EEF1D EEF2 EFHD2 EID1 EIF2S2 EIF3A EIF3E EIF3I EIF3K EIF4E EIF5A ELOC ENO1 ENSA EPSTI1 ERH ETFB EVL EWSR1 FABP5 FAM107B FAU FDPS FKBP1A FOS FXYD5 FYB1 GADD45GIP1 GAPDH GDI2 GHITM GIMAP7 GMFG GNG5 GNLY GSTO1 GSTP1 GTF2A2 GTF3C6 GZMA GZMB GZMK H2AX H2AZ1 H2AZ2 H4C3 HCST HERPUD1 HINT1 HLA-A HLA-B HLA-C HLA-DPA1 HLA-DPB1 HLA-DQA1 HLA-DQB1 HLA-DRA HLA-DRB1 HMGB1 HMGB2 HMGN2 HMGN3 HNRNPA1 HNRNPA2B1 HNRNPA3 HNRNPAB HNRNPC HNRNPD HNRNPF HNRNPK HNRNPM HNRNPR HOPX HSBP1 HSD17B10 HSP90AA1 HSP90B1 HSPA1A HSPA1B HSPA8 HSPD1 HSPE1 HSPH1 ID2 IDH2 IER2 IFI16 IFI27L2 IFI44 IFI44L IFI6 IFIT3 IFITM2 IFNG IFT25 IL2RA IL2RB IL2RG IL32 IL7R ILF2 ISCU ISG15 ISG20 ITGAE ITGB1 ITGB2 ITM2A ITM2B JAK1 JPT1 JTB JUN JUNB KHDRBS1 KLF6 KLRB1 KLRC1 KLRD1 KLRF1 KPNA2 KPNB1 LAPTM5 LCP1 LDHA LDHB LEPROTL1 LGALS12 LRRFIP1 LSM2 LSM3 LSM4 LSM5 LSM6 LSM7 LSP1 LTB LY6E MACROH2A1 MAD2L1 MAF MAGOH MANF MCL1 MCM3 MCM7 MDH1 MDH2 METAP2 MKI67 MPC2 MRPL18 MRPL20 MRPL51 MRPL52 MRPS34 MRPS6 MT1E MT2A MTHFD2 MX1 MX2 MYL12A MYL6 MZT2A N4BP2L2 NAA38 NACA NAP1L1 NASP NCOR2 NDUFA11 NDUFA12 NDUFA13 NDUFA2 NDUFA6 NDUFAB1 NDUFB1 NDUFB11 NDUFB2 NDUFB3 NDUFB4 NDUFB6 NDUFB7 NDUFB8 NDUFC2 NDUFS6 NDUFS7 NDUFS8 NDUFV2 NFKBIA NHP2 NKG7 NMB NME1 NONO NOP10 NOP53 NOP56 NPM1 NR3C1 NT5C3A NT5E NUDC NUDT1 NUDT5 NUSAP1 OAZ1 OSTC P4HB PA2G4 PABPC1 PARK7 PARP1 PCBP1 PCLAF PCMT1 PCNA PDAP1 PDCD5 PDIA6 PEBP1 PFDN5 PFN1 PGAM1 PGK1 PHB1 PHF19 PHPT1 PIN1 PKM PLAAT4 PLP2 PMAIP1 PNISR POLR2G POLR2I POLR2K POMP PPA1 PPIA PPM1G PPP1CA PPP1CC PPP2CA PPP2R5C PPP4C PRDM1 PRDM11 PRDX2 PRDX3 PRDX5 PRDX6 PRELID1 PRF1 PSIP1 PSMA1 PSMA2 PSMA3 PSMA4 PSMA5 PSMA7 PSMB1 PSMB11 PSMB2 PSMB3 PSMB6 PSMB7 PSMB8 PSMB9 PSMC3 PSMC5 PSMD4 PSMD7 PSMD8 PSME1 PSME2 PSMG2 PTGES3 PTPN7 PTPRC PTTG1 RAB27A RAC1 RAC2 RACK1 RAD21 RALY RAN RANBP1 RAP1B RBBP4 RBM17 RBM3 RBM39 RBM8A RBPJ RBX1 REL RER1 RGCC RGS1 RGS11 RGS2 RHEB RHOA RNASEH2C RNF19A RNF213 RNPS1 ROMO1 RPA3 RRM2 RTRAF S100A4 SAMD9 SAMSN1 SARAF SAT1 SCGB2A2 SDF2L1 SEC11C SEC61B SEC61G SELENOT SEM1 SERBP1 SET SF3B2 SF3B5 SF3B6 SH3BGRL3 SIVA1 SKA2 SLA SLBP SLC25A3 SLC25A5 SLC3A2 SLIRP SLTM SMC1A SMC2 SMC3 SMC4 SMS SNRPB SNRPC SNRPD1 SNRPD3 SNRPE SNRPF SNRPG SOD1 SP100 SPCS1 SPCS2 SPCS3 SPOCK2 SRI SRP9 SRRM1 SRSF10 SRSF3 SRSF4 SRSF7 SRSF9 SSBP1 SSNA1 STAT1 STAT3 STK17A STK17B STMN1 STMP1 SUB1 SUMO1 SUMO2 SUMO3 TAGLN2 TALDO1 TAP1 TBCB TCP1 TFRC THRAP3 TIGIT TIMM8B TMEM106C TMEM160 TMEM167A TMEM50A TMPO TMSB10 TMSB4X TNFAIP3 TNFRSF18 TNFRSF1B TNFRSF4 TOMM7 TOP2A TPI1 TPM3 TPM4 TPT1 TRAPPC1 TRIM22 TSC22D3 TSPO TUBA1B TUBA1C TUBB TUBB4B TUFM TXN TXN2 TXNDC17 TXNIP TXNL4A TYMP TYMS UBA52 UBB UBC UBE2C UBE2I UBE2K UBE2L3 UBE2L6 UBE2N UBE2S UBE2T UBXN4 UCP2 UGP2 UQCC2 UQCR10 UQCR11 UQCRB UQCRFS1 UQCRH VAMP8 VDAC1 VDAC3 VIM VMP1 VPS29 WDR1 WDR83OS XAF1 XRCC5 XRCC6 YBX1 YWHAB YWHAE YWHAH YWHAQ ZFP36 ZFP36L2 ZNF706 ZWINT
Column: Table1.xlsx-Table_S2-Table_S2_List_of_marker_genes_of_T-NK_subpopulations

Genes (662): ABRACL ACP1 ACTB ACTG1 ACTR3 ADRM1 ALOX5AP ANAPC11 ANAPC16 ANKRD28 ANP32A ANP32B ANP32E ANXA1 ANXA2 ANXA5 AP2M1 AP2S1 APOBEC3C AREG ARF6 ARGLU1 ARHGDIB ARID5B ARL6IP1 ARL6IP4 ARL6IP5 ARLN ARPC1B ARPC2 ARPC3 ARPC4 ARPC5 ARPP19 ATP1B3 ATP5F1A ATP5F1B ATP5F1C ATP5IF1 ATP5MC1 ATP5MC2 ATP5MC3 ATP5MF ATP5MG ATP5MJ ATP5PB ATP5PF AURKAIP1 B2M BANF1 BATF BBLN BIRC3 BIRC5 BLOC1S1 BRK1 BSG BST2 BTF3 BTG1 BTG2 BTG3 BUB3 BUD31 BZW1 C12orf57 C12orf75 C1QBP CACYBP CALM2 CALM3 CALR CAP1 CAPZA1 CAPZB CARD16 CARHSP1 CBX3 CCDC167 CCDC85B CCL3 CCL4 CCL5 CCNI CCT3 CCT4 CCT5 CCT6A CCT8 CD2 CD247 CD27 CD37 CD3G CD44 CD48 CD53 CD63 CD69 CD7 CD74 CD82 CD8A CDK1 CDK2AP2 CENPF CENPM CENPX CFL1 CFLAR CHCHD2 CIAO2B CIRBP CKLF CKS1B CKS2 CLEC2B CLEC2D CLIC1 CLK1 CLTA CMC1 COMMD6 COPE CORO1A CORO1B COTL1 COX17 COX20 COX4I1 COX5A COX5B COX6A1 COX6B1 COX6C COX7A2 COX7B COX7C COX8A COXFA4 CREM CRIP1 CSNK2B CST7 CTLA4 CTSC CTSW CUTA CXCL13 CXCR4 CYBA CYC1 CYCS DBI DCTN3 DDIT4 DDX39A DDX5 DEK DNAJA1 DNAJB1 DNAJC15 DNAJC8 DNAJC9 DNMT1 DNPH1 DTYMK DUSP1 DUSP2 DUSP4 DUT DYNLL1 EDF1 EEF1A1 EEF1B2 EEF1D EEF2 EFHD2 EID1 EIF1 EIF2S2 EIF3A EIF3E EIF3I EIF3K EIF4E EIF5A ELOB ELOC ENO1 ENSA EPSTI1 ERH ETFB EVL EWSR1 FABP5 FAM107B FAU FCER1G FDPS FKBP1A FKBP5 FOS FOSB FTH1 FXYD5 FYB1 GADD45GIP1 GAPDH GDI2 GHITM GIMAP7 GMFG GNG5 GNLY GPX4 GSTO1 GSTP1 GTF2A2 GTF3C6 GUK1 GZMA GZMB GZMK H2AX H2AZ1 H2AZ2 H3-3A H3-3B H4C3 HCST HERPUD1 HINT1 HLA-A HLA-B HLA-C HLA-DPA1 HLA-DPB1 HLA-DQA1 HLA-DQB1 HLA-DRA HLA-DRB1 HMGB1 HMGB2 HMGN1 HMGN2 HMGN3 HNRNPA1 HNRNPA2B1 HNRNPA3 HNRNPAB HNRNPC HNRNPD HNRNPF HNRNPK HNRNPM HNRNPR HOPX HSBP1 HSD17B10 HSP90AA1 HSP90AB1 HSP90B1 HSPA1A HSPA1B HSPA8 HSPB1 HSPD1 HSPE1 HSPH1 ID2 IDH2 IER2 IFI16 IFI27L2 IFI44 IFI44L IFI6 IFIT3 IFITM2 IFNG IFT25 IL2RA IL2RB IL2RG IL32 IL7R ILF2 ISCU ISG15 ISG20 ITGAE ITGB1 ITGB2 ITM2A ITM2B JAK1 JPT1 JTB JUN JUNB JUND KHDRBS1 KLF6 KLRB1 KLRC1 KLRD1 KLRF1 KPNA2 KPNB1 LAPTM5 LCP1 LDHA LDHB LEPROTL1 LGALS1 LRRFIP1 LSM2 LSM3 LSM4 LSM5 LSM6 LSM7 LSP1 LTB LY6E MACROH2A1 MAD2L1 MAF MAGOH MANF MCL1 MCM3 MCM7 MDH1 MDH2 METAP2 MIF MKI67 MPC2 MRPL18 MRPL20 MRPL51 MRPL52 MRPS34 MRPS6 MT1E MT2A MTHFD2 MX1 MX2 MYL12A MYL6 MZT2A MZT2B N4BP2L2 NAA38 NACA NAP1L1 NASP NCOR2 NDUFA11 NDUFA12 NDUFA13 NDUFA2 NDUFA6 NDUFAB1 NDUFB1 NDUFB11 NDUFB2 NDUFB3 NDUFB4 NDUFB6 NDUFB7 NDUFB8 NDUFC2 NDUFS6 NDUFS7 NDUFS8 NDUFV2 NFKBIA NHP2 NKG7 NMB NME1 NONO NOP10 NOP53 NOP56 NPM1 NR3C1 NT5C3A NUCKS1 NUCLEOLIN NUDC NUDT1 NUDT5 NUSAP1 OAZ1 OSTC P4HB PA2G4 PABPC1 PARK7 PARP1 PCBP1 PCLAF PCMT1 PCNA PDAP1 PDCD5 PDIA6 PEBP1 PFDN5 PFN1 PGAM1 PGK1 PHB1 PHF19 PHPT1 PIN1 PKM PLAAT4 PLP2 PMAIP1 PNISR POLR2G POLR2I POLR2K POLR2L POMP PPA1 PPIA PPM1G PPP1CA PPP1CC PPP1R15A PPP2CA PPP2R5C PPP4C PRDM1 PRDX1 PRDX2 PRDX3 PRDX5 PRDX6 PRELID1 PRF1 PSIP1 PSMA1 PSMA2 PSMA3 PSMA4 PSMA5 PSMA7 PSMB1 PSMB2 PSMB3 PSMB6 PSMB7 PSMB8 PSMB9 PSMC3 PSMC5 PSMD4 PSMD7 PSMD8 PSME1 PSME2 PSMG2 PTGES3 PTMA PTPN7 PTPRC PTTG1 RAB27A RAC1 RAC2 RACK1 RAD21 RALY RAN RANBP1 RAP1B RBBP4 RBM17 RBM3 RBM39 RBM8A RBPJ RBX1 REL RER1 RGCC RGS1 RGS2 RHEB RHOA RNASEH2C RNF19A RNF213 RNPS1 ROMO1 RPA3 RRM2 RTRAF S100A11 S100A4 SAMD9 SAMSN1 SARAF SAT1 SCGB2A2 SDF2L1 SEC11A SEC11C SEC61B SEC61G SELENOT SEM1 SERBP1 SET SF3B2 SF3B5 SF3B6 SFPQ SH3BGRL3 SIVA1 SKA2 SLA SLBP SLC25A3 SLC25A5 SLC3A2 SLIRP SLTM SMC1A SMC2 SMC3 SMC4 SMS SNRPB SNRPC SNRPD1 SNRPD3 SNRPE SNRPF SNRPG SOD1 SP100 SPCS1 SPCS2 SPCS3 SPOCK2 SRGN SRI SRP9 SRRM1 SRSF10 SRSF2 SRSF3 SRSF4 SRSF7 SRSF9 SSBP1 SSNA1 STAT1 STAT3 STK17A STK17B STMN1 STMP1 SUB1 SUMO1 SUMO2 SUMO3 TAGLN2 TALDO1 TAP1 TBCB TCP1 THRAP3 TIGIT TIMM8B TMEM106C TMEM160 TMEM167A TMEM50A TMPO TMSB10 TMSB4X TNFAIP3 TNFRSF18 TNFRSF1B TNFRSF4 TOMM7 TOP2A TPI1 TPM3 TPM4 TPT1 TRA2B TRAPPC1 TRIM22 TSC22D3 TSPO TUBA1B TUBA1C TUBB TUBB4B TUFM TXN TXNDC17 TXNIP TXNL4A TYMP TYMS TYROBP UBA52 UBB UBC UBE2C UBE2I UBE2L3 UBE2L6 UBE2N UBE2S UBE2T UBXN4 UCP2 UGP2 UQCC2 UQCR10 UQCR11 UQCRB UQCRFS1 UQCRH UQCRQ VAMP8 VDAC1 VDAC3 VIM VMP1 VPS29 WDR1 WDR83OS XAF1 XBP1 XCL1 XCL2 XRCC5 XRCC6 YBX1 YWHAB YWHAE YWHAH YWHAQ ZFP36 ZFP36L2 ZNF706 ZWINT
Column: Table1.xlsx-Table_S2-Unnamed_7

Genes (2104): A2M A4GALT AAMP AATF ABCA6 ABCA8 ABCE1 ABCF1 ABI3BP ABL1 ABL2 ACAP2 ACSL3 ACSL4 ACTA2 ACTB ACTG1 ACTG2 ACTN1 ACTN4 ACTR2 ACTR3 ADAM12 ADAM17 ADAMTS4 ADAR ADD3 ADH1B ADH5 ADI1 ADIRF ADM ADPRHL1 ADRM1 AEBP1 AFF4 AGO2 AGO3 AGR2 AGR3 AHCYL1 AHI1 AHNAK AHNAK2 AHSA1 AIF1 AK2 AK6 AKAP1 AKAP13 AKAP9 AKIRIN1 AKIRIN2 AKR1A1 AKR1C1 AKR1C2 ALDH1A1 ALKBH7 ALOX5AP AMD1 AMOTL1 ANAPC11 ANAPC16 ANGPTL2 ANGPTL4 ANKLE2 ANKRD30A ANP32B ANTXR1 ANXA1 ANXA11 ANXA2 AOPEP AP1S2 AP2S1 AP3S1 APLP2 APOC1 APOD APOE APP APPL1 APRT ARF1 ARF3 ARF4 ARF5 ARF6 ARFGAP3 ARHGDIA ARHGDIB ARHGEF2 ARID1A ARID4B ARID5A ARID5B ARIH1 ARIH2 ARL2 ARL4C ARL6IP1 ARL6IP4 ARL6IP5 ARL8B ARLN ARPC1A ARPC1B ARPC2 ARPC3 ARPC4 ARPC5 ARPC5L ARRDC3 ARSG ASAH1 ASAP1 ASH1L ASNSD1 ASPH ASPN ASXL1 ATF3 ATF4 ATG101 ATG3 ATOX1 ATP1A1 ATP1B1 ATP2A2 ATP2B1 ATP5F1A ATP5F1B ATP5F1D ATP5F1E ATP5IF1 ATP5MC1 ATP5MC2 ATP5MC3 ATP5ME ATP5MF ATP5MG ATP5MJ ATP5MK ATP5PD ATP5PF ATP5PO ATP6V0B ATP6V0D1 ATP6V0E1 ATP6V1B2 ATP6V1C1 ATP6V1D ATP6V1F ATP6V1G1 ATRAID ATXN10 AURKAIP1 AXL AZGP1 AZIN1 B2M B4GALT1 B4GALT3 BACH1 BAG1 BAG3 BANF1 BASP1 BAX BAZ1A BAZ1B BBLN BCAM BCAP31 BCAS2 BCCIP BCLAF1 BEX3 BGN BICC1 BID BIRC2 BIRC3 BLOC1S1 BLOC1S2 BLOC1S6 BLVRB BNIP2 BNIP3L BOC BOD1 BRD2 BRI3 BRIX1 BRK1 BSG BST2 BTBD7 BTF3 BTF3L4 BTG2 BTG3 BUB3 BUD23 BUD31 BYSL BZW1 BZW2 C11orf58 C11orf96 C12orf57 C12orf75 C19orf53 C1QA C1QB C1QBP C1QC C1QTNF1 C1QTNF3 C1R C1S C1orf122 C1orf21 C1orf52 C1orf56 C3 C4orf33 C6orf62 C8orf33 CA12 CABS1 CACYBP CALD1 CALM1 CALM2 CALM3 CALR CALU CAMLG CAMTA1 CANX CAP1 CAPG CAPN2 CAPNS1 CAPZA1 CAPZA2 CAPZB CARHSP1 CAST CAV1 CAV2 CAVIN1 CAVIN3 CBLB CBX3 CCDC107 CCDC59 CCDC80 CCDC85B CCDC88A CCL2 CCL3 CCL3L1 CCL4 CCL4L2 CCN1 CCN2 CCN5 CCND1 CCNI CCNL1 CCT2 CCT3 CCT4 CCT5 CCT6A CCT7 CCT8 CD14 CD151 CD164 CD24 CD248 CD34 CD37 CD53 CD55 CD63 CD68 CD74 CD81 CD83 CD9 CD93 CD99 CDC123 CDC37 CDC42 CDC42SE1 CDC5L CDH11 CDK12 CDK4 CDKN1A CDKN1C CDV3 CEBPB CEBPD CEBPG CELF2 CENPX CERCAM CETN2 CFD CFH CFL1 CFLAR CHCHD10 CHCHD2 CHCHD5 CHD1 CHD9 CHIC2 CHMP1B CHMP2A CHMP2B CHMP3 CHMP4A CHMP4B CHORDC1 CHPF CHRDL1 CHURC1 CIB1 CILP CIRBP CISD3 CITED2 CKAP4 CKLF CLDN3 CLDN4 CLDN7 CLDND1 CLEC11A CLEC2B CLIC4 CLINT1 CLIP1 CLK1 CLTA CLTB CLTC CLU CMC2 CMSS1 CMTM3 CMTM6 CNBP CNIH1 CNN1 CNN2 CNN3 CNOT2 CNPY2 COA3 COA4 COL10A1 COL11A1 COL12A1 COL14A1 COL15A1 COL16A1 COL18A1 COL1A1 COL1A2 COL3A1 COL4A1 COL4A2 COL5A1 COL5A2 COL6A1 COL6A2 COL6A3 COL8A1 COMMD6 COMP COMT COPE COPRS COPS2 COPS3 COPS8 COPS9 COQ10B CORO1A COTL1 COX14 COX17 COX20 COX4I1 COX4I2 COX5A COX5B COX6A1 COX6B1 COX6C COX7A1 COX7A2 COX7A2L COX7B COX7C COX8A COXFA4 COXFA4L2 COXFA4L3 CPE CPQ CPSF6 CRABP2 CREB3 CREB5 CREG1 CREM CRIM1 CRIP1 CRIP2 CRK CRTAP CRY1 CRYAB CSNK1D CSNK1E CSNK2A1 CSRNP1 CSRP1 CSRP2 CST3 CSTB CTHRC1 CTNNA1 CTNNAL1 CTNNB1 CTSA CTSB CTSC CTSD CTSF CTSH CTSK CTSL CTSS CTSZ CTTN CUTA CXCL1 CXCL12 CXCL14 CXCL16 CXCL2 CXCL3 CXCL6 CXCR4 CYB5A CYB5R3 CYBA CYBB CYBRD1 CYC1 CYCS CYLD CYP1B1 CYP2E1 CYRIB CYSTM1 DAB2 DAD1 DAP3 DAZAP2 DBI DCLK1 DCN DCP1A DCTPP1 DCUN1D5 DCXR DDAH2 DDIT4 DDT DDX10 DDX17 DDX21 DDX24 DDX27 DDX39A DDX3X DDX5 DEGS1 DEK DENND5A DENR DHX15 DHX36 DHX9 DIMT1 DKC1 DLK1 DNAJA1 DNAJA2 DNAJB1 DNAJB11 DNAJB12 DNAJB6 DNAJB9 DNAJC1 DNAJC19 DNAJC2 DNAJC3 DNAJC7 DNAJC8 DNPH1 DNTTIP2 DPH3 DPM1 DPM3 DPP7 DPT DPYSL2 DPYSL3 DRAM1 DRAP1 DRC4 DSE DSP DST DSTN DUSP1 DUSP11 DUSP5 DUT DYNC1I2 DYNLL1 DYNLRB1 DYNLT1 EBF1 ECH1 ECM1 ECM2 EDF1 EDNRA EDNRB EEA1 EEF1A1 EEF1B2 EEF1D EFEMP1 EFEMP2 EFHD1 EFHD2 EFNA1 EFNB2 EGFR EGR1 EHD2 EID1 EIF1 EIF1AX EIF1B EIF2A EIF2AK2 EIF2S1 EIF2S3 EIF3B EIF3D EIF3E EIF3F EIF3H EIF3I EIF3J EIF3K EIF4A1 EIF4A2 EIF4A3 EIF4E EIF4G2 EIF4H EIF5 EIF5A EIF6 ELF1 ELF2 ELF3 ELK3 ELL2 ELN ELOB ELOC ELOVL5 EMC10 EMC6 EMD EMILIN1 EMP1 EMP2 EMP3 ENAH ENSA EPAS1 EPB41L2 EPS8 EPSTI1 ERCC1 ERGIC1 ERGIC3 ERH ERP29 ERRFI1 ESD ESF1 ETHE1 ETS1 ETS2 EVL EXT1 FAAP20 FABP5 FAM177A1 FAM180A FAM241A FAP FASN FAT1 FAU FBL FBLN1 FBLN2 FBLN5 FBN1 FBXO10 FBXO11 FCER1G FCGR2A FCGR3A FCGRT FERMT2 FGF7 FGFR1 FGL2 FHL1 FHL2 FIBIN FILIP1L FIP1L1 FIS1 FKBP10 FKBP1A FKBP2 FKBP4 FKBP8 FKBP9 FLNA FLOT1 FMNL2 FN1 FNBP4 FNDC1 FNDC3A FNIP2 FNTA FOS FOSB FOSL1 FOSL2 FOXO3 FOXP1 FRMD4A FRMD6 FRZB FST FSTL1 FTL FUBP1 FUNDC2 FXR1 FXYD1 FXYD3 FXYD5 FYB1 FYTTD1 G3BP1 GABARAPL1 GABPB1 GADD45A GADD45B GADD45GIP1 GAL GALNT1 GALNT11 GAPDH GAR1 GART GAS1 GAS6 GATA3 GCLM GEM GFPT2 GGCT GGNBP2 GHITM GJA1 GJA4 GJC1 GJD3 GLA GLG1 GLIPR1 GLRX3 GLS GLUL GMFG GNAI2 GNAS GNB2 GNG11 GNG12 GNG5 GNL1 GNL2 GOLGA4 GOLGA7 GOLIM4 GOSR1 GPATCH2L GPBP1 GPC3 GPNMB GPR183 GPRC5A GPX3 GPX4 GRB2 GRINA GRN GRPEL1 GRWD1 GSN GSTK1 GSTM3 GSTP1 GTF2A2 GTF2B GTF2H5 GTF2I GTF3A GUCY1A1 GUK1 GYPC H1-2 H2AC6 H2AJ H2AZ1 H2AZ2 H3-3A H3-3B H4C3 HAPSTR1 HAT1 HAX1 HBP1 HCFC1R1 HCST HDAC2 HDGF HEBP2 HECTD1 HERPUD1 HES1 HES4 HEXA HEXB HEXIM1 HGF HIF1A HIGD1B HIGD2A HINT1 HIVEP2 HLA-A HLA-B HLA-C HLA-DMA HLA-DMB HLA-DPA1 HLA-DPB1 HLA-DQA1 HLA-DQB1 HLA-DRA HLA-DRB1 HLA-DRB5 HLA-E HM13 HMGA1 HMGB1 HMGN1 HMGN2 HMGN3 HMOX1 HNMT HNRNPA0 HNRNPA1 HNRNPA2B1 HNRNPA3 HNRNPC HNRNPD HNRNPDL HNRNPF HNRNPH1 HNRNPH3 HNRNPK HNRNPM HNRNPR HNRNPU HOOK2 HP1BP3 HSBP1 HSD17B10 HSP90AA1 HSP90AB1 HSP90B1 HSPA1A HSPA1B HSPA4 HSPA5 HSPA8 HSPA9 HSPB1 HSPD1 HSPE1 HSPG2 HSPH1 HTRA1 HTRA3 HYCC1 IARS1 ICAM1 ID1 ID2 ID3 IDH2 IDH3A IDI1 IER2 IER3 IER5 IFI16 IFI27 IFI27L2 IFI6 IFITM2 IFITM3 IFNGR1 IFNGR2 IFRD1 IFRD2 IFT25 IFT57 IGF1 IGFBP4 IGFBP5 IGFBP6 IGFBP7 IL1B IL33R IL6 IL6ST ILF2 ILF3 ILK IMP3 IMP4 INHBA INPP1 INSIG1 INTS6 IPO5 IPO7 IQGAP1 IRAG1 IRF1 IRF2BP2 IRS2 ISCA1 ISCU ISG15 ISLR ISLR2 IST1 ITGA1 ITGA5 ITGB1 ITGB1BP1 ITGB2 ITGB5 ITGBL1 ITM2A ITM2B ITPRIP IVNS1ABP IWS1 JAG1 JAK1 JARID2 JMJD1C JPT1 JTB JUN JUNB JUND KANK2 KCMF1 KCTD12 KDELR1 KDELR2 KDM6B KDM7A KDSR KIAA1217 KIF5B KLF10 KLF4 KLF6 KLF9 KLHL21 KLRD1 KPNA2 KPNA4 KPNA6 KRR1 KRT10 KRT18 KRT19 KRT7 KRT8 KRTCAP2 KTN1 LAGE3 LAMA4 LAMB2 LAMC1 LAMP1 LAMP2 LAMTOR1 LAMTOR2 LAMTOR4 LAPTM4A LAPTM5 LARP1 LARP4 LARP6 LARS1 LBH LCP1 LDHA LDHB LEPROT LGALS1 LGALS3 LGALS3BP LGMN LHFPL2 LHFPL6 LIF LIMA1 LIMS1 LITAF LLPH LMAN1 LMCD1 LMNA LMO4 LMOD1 LMTK3 LOX LOXL1 LPP LRP1 LRP11 LRPAP1 LRRC15 LRRC41 LRRC59 LRRFIP2 LSM1 LSM12 LSM2 LSM3 LSM4 LSM5 LSP1 LST1 LTAP1 LTBP1 LTBP3 LTBP4 LTV1 LUC7L LUC7L2 LUM LY6E LY96 LYAR LYZ M6PR MACROH2A1 MAFB MAFF MAFG MAGED2 MAGOH MAL2 MAP1B MAP1LC3B MAP2K1 MAP2K3 MAP3K13 MAP3K20 MAP3K7CL MAPK1IP1L MAPK6 MAPKAPK2 MAPRE1 MARCKS MARCKSL1 MAT2A MAX MBNL1 MCAM MCL1 MCUB MDH2 MDK MDM4 MEAF6 MED10 MED13 MED28 MEDAG MEF2A MEF2C MEIS2 METAP2 METRNL METTL26 MFAP2 MFAP4 MFAP5 MFGE8 MFSD1 MFSD2A MGAT1 MGP MGST1 MGST3 MICOS10 MICOS13 MIDN MIEN1 MIF MLPH MMADHC MMP10 MMP11 MMP12 MMP14 MMP2 MMP21 MMP23B MMP3 MOB1A MOB4 MORF4L2 MOSMO MPC2 MPHOSPH10 MPHOSPH8 MPZL1 MRC2 MRFAP1 MRPL18 MRPL20 MRPL3 MRPL32 MRPL33 MRPL36 MRPL41 MRPL43 MRPL47 MRPL50 MRPL51 MRPL52 MRPL55 MRPL57 MRPS12 MRPS16 MRPS21 MRPS26 MRPS34 MRPS6 MRTO4 MS4A6A MS4A7 MSRB3 MSX1 MT1A MT1E MT1M MT1X MT2A MTCH1 MTHFD2 MUC1 MXRA5 MXRA8 MYADM MYC MYDGF MYH11 MYH9 MYL12A MYL12B MYL6 MYL9 MYLIP MYLK MYLK3 MYO1B MZT2A MZT2B NAA15 NAA20 NAA38 NAA50 NABP1 NACA NAF1 NAGK NAMPT NANS NARS1 NASP NBDY NBEAL1 NBL1 NCBP2 NCK1 NDFIP1 NDNF NDRG1 NDUFA1 NDUFA11 NDUFA12 NDUFA13 NDUFA2 NDUFA3 NDUFA6 NDUFAB1 NDUFAF2 NDUFAF3 NDUFAF4 NDUFAF8 NDUFB1 NDUFB10 NDUFB11 NDUFB2 NDUFB3 NDUFB4 NDUFB7 NDUFB9 NDUFC1 NDUFC2 NDUFS4 NDUFS5 NDUFS6 NDUFS7 NDUFS8 NDUFV2 NEDD8 NENF NET1 NEXN NFAT5 NFE2L2 NFIA NFIB NFIC NFIX NFKB1 NFKBIA NFKBIB NFKBIZ NGDN NHP2 NICOL1 NID1 NINJ1 NIP7 NIPBL NME1 NME3 NME4 NNMT NOB1 NOC2L NOC3L NOLC1 NONO NOP10 NOP16 NOP53 NOTCH3 NOVA1 NPC2 NPDC1 NPM1 NR2F1 NR2F2 NR3C1 NR4A1 NR4A2 NREP NRIP1 NRP2 NSD3 NSFL1C NSRP1 NTMT1 NTRK2 NUCB1 NUCKS1 NUCLEOLIN NUDC NUDT4 NUFIP2 NUP153 NUPR1 NXT1 OAF OAZ1 OAZ2 ODC1 OGA OGN OGT OLFML2A OLFML3 OLR1 OMD OS9 OSER1 OSR2 OST4 OSTC OTUD4 OXA1L P4HB PABPC1 PABPC4 PAFAH1B3 PAIP1 PAIP2 PAK1IP1 PAK2 PALLD PAM PANX1 PAPPA PARK7 PARP14 PBX1 PCBD1 PCBP1 PCF11 PCOLCE PDAP1 PDCD2 PDCD6 PDE4B PDGFA PDGFRA PDGFRB PDGFRL PDIA3 PDIA4 PDK4 PDLIM1 PDLIM2 PDLIM4 PDLIM5 PDLIM7 PDPN PDXK PEA15 PEBP1 PERP PET100 PFDN2 PFDN5 PFKFB3 PFKP PFN1 PGAM1 PGF PGK1 PGLS PGM3 PGRMC1 PHB2 PHC2 PHF5A PHLDA1 PHLDA2 PHPT1 PI16 PIGT PIK3R1 PIM1 PIM3 PIN4 PIP PITHD1 PITPNB PKIG PKM PLA2G2A PLAAT3 PLAAT4 PLAC9 PLAGL1 PLAU PLAUR PLD3 PLEC PLEK PLEKHA3 PLEKHB2 PLEKHO1 PLIN2 PLK2 PLK3 PLN PLP2 PLPP1 PLPP2 PLPP3 PLS3 PLTP PLXDC1 PLXDC2 PMEPA1 PMP22 PNKD PNO1 PNPLA8 PNRC1 PNRC2 PODN POLE3 POLR1C POLR1D POLR1F POLR2H POLR2I POLR2J POLR2K POLR2L POLR3G POMP POSTN PPA1 PPDPF PPHLN1 PPIA PPIB PPIC PPIF PPIL4 PPM1G PPP1CA PPP1CB PPP1R10 PPP1R12A PPP1R12B PPP1R14A PPP1R15A PPP1R15B PPP1R18 PPP2CA PPP2CB PPP2R1A PPP2R2A PPP4C PPP4R2 PQBP1 PRDM1 PRDM2 PRDX1 PRDX2 PRDX3 PRDX4 PRDX5 PRDX6 PRELID1 PRELID3B PRELP PRKAR1A PRMT2 PRNP PRPF38A PRPF38B PRPF40A PRR13 PRRC2C PRRX1 PRSS23 PRXL2C PSAP PSMA1 PSMA2 PSMA3 PSMA4 PSMA5 PSMB1 PSMB2 PSMB3 PSMB5 PSMB7 PSMB8 PSMB9 PSMC1 PSMC2 PSMC3 PSMC4 PSMC5 PSMC6 PSMD1 PSMD12 PSMD13 PSMD14 PSMD3 PSMD6 PSMD7 PSMD8 PSME1 PSME2 PSMG1 PTBP1 PTGES3 PTGIS PTGS2 PTK2 PTMA PTMS PTP4A1 PTP4A3 PTPN1 PTPN2 PTPRC PTPRE PTPRF PTRH2 PTS PTTG1IP PTX3 PUF60 PUM1 PUM3 PURB PWP1 PXDC1 PXDN PYCARD PYURF QKI RAB10 RAB11A RAB11FIP1 RAB13 RAB18 RAB1A RAB21 RAB22A RAB31 RAB34 RAB5A RAB5IF RAB7A RABAC1 RABGGTB RACK1 RAD23A RAD23B RAMP1 RANBP2 RAP1A RAP1B RAP2B RARRES2 RASD1 RB1CC1 RBBP4 RBBP6 RBIS RBM17 RBM25 RBM3 RBM7 RBM8A RBMS1 RBMS3 RBMX RBPJ RBPMS RBX1 RCAN1 RCAN2 RCN1 RCN3 REEP5 REL RELA RELB RER1 RERGL REST REX1BD RFK RGCC RGS1 RGS10 RGS16 RGS2 RGS5 RHEB RHOA RHOB RHOBTB3 RHOC RHOG RHOQ RIF1 RIOK1 RIPK2 RLF RNASE1 RNASEH2C RNASET2 RND3 RNF10 RNF11 RNF114 RNF130 RNF149 RNF181 RNF213 RNH1 RNPS1 RO60 ROCK1 ROMO1 RPF1 RPIA RRAGA RRBP1 RRP1 RRP15 RRP7A RRP9 RRS1 RSPO3 RSRC2 RSRP1 RTF1 RTN4 RTRAF RUNX1 RUNX1T1 RWDD1 RYBP S100A10 S100A11 S100A13 S100A14 S100A16 S100A4 S100A6 SAFB SAFB2 SAMD4A SAMD4B SAMHD1 SAP18 SAP30BP SAR1A SAR1B SARAF SAT1 SAT2 SAV1 SBDS SBNO1 SCAF11 SCAND1 SCGB2A2 SCML1 SCP2 SCPEP1 SDC1 SDC2 SDC4 SDCBP SDF4 SDHB SDHC SEC31A SEC61B SEC61G SEC63 SELENOH SELENOK SELENOM SELENOP SELENOS SELENOW SEM1 SERBP1 SERF2 SERINC1 SERINC2 SERP1 SERPINE1 SERPINE2 SERPINF1 SERPING1 SERPINH1 SERTAD1 SF3A3 SF3B2 SF3B6 SFPQ SFRP1 SFRP2 SFRP4 SGK1 SGMS1 SH3BGRL SH3BGRL3 SH3BP5 SHANK3 SIVA1 SKAP2 SKIL SKP1 SLBP SLC16A1 SLC16A3 SLC1A5 SLC25A3 SLC25A33 SLC25A5 SLC25A6 SLC2A3 SLC38A1 SLC38A2 SLC39A14 SLC39A6 SLC3A2 SLC40A1 SLC43A3 SLC44A1 SLC7A2 SLIRP SLIT3 SLK SLTM SMAP2 SMARCA5 SMDT1 SMG1 SMIM14 SMIM22 SMIM26 SMIM3 SMOC2 SMS SNAI2 SNCG SNRPA1 SNRPB SNRPB2 SNRPD1 SNRPD2 SNRPD3 SNRPE SNRPF SNRPG SNU13 SNW1 SNX3 SNX6 SNX9 SOCS2 SOCS3 SOD1 SOD2 SOD3 SORBS2 SOX4 SPAG9 SPARC SPARCL1 SPART SPATS2L SPCS1 SPCS2 SPHK1 SPI1 SPINT2 SPON2 SPOP SPP1 SPRY1 SPRY2 SPSB1 SPTBN1 SPTSSA SQSTM1 SRFBP1 SRGN SRI SRM SRP72 SRP9 SRPK2 SRPRB SRPX SRSF1 SRSF2 SRSF3 SRSF4 SRSF5 SRSF6 SRSF7 SRSF9 SS18L2 SSB SSBP1 SSPN SSR2 SSR3 SSR4 SSRP1 SSU72 ST13 ST3GAL1 STARD7 STAT1 STAT3 STC2 STIP1 STK4 STMP1 STOM STOML2 STRAP STUB1 STX4 STX7 SUGT1 SULF1 SULF2 SUMF2 SUMO2 SUMO3 SUPT16H SURF4 SYAP1 SYF2 SYNGR2 SYNPO2 SYPL1 TAC1 TACC1 TACSTD2 TAF13 TAF1D TAF7 TAF9 TAGLN TAGLN2 TALDO1 TANK TAPBP TARDBP TARS1 TASOR2 TAX1BP1 TAX1BP3 TBC1D15 TBC1D9 TBCA TBCB TBL1XR1 TBX2 TBX21 TBX3 TCEAL4 TCEAL8 TCEAL9 TCERG1 TCF4 TCF7L2 TCP1 TECR TENT5A TERF1 TERF2IP TFAM TFF3 TFG TFPI TFPI2 TFRC TGFB1I1 TGFBI TGFBR2 TGFBR3 TGIF1 THAP2 THBS1 THBS2 THY1 TIMM13 TIMM17A TIMM44 TIMP1 TIMP2 TIMP3 TINAGL1 TIPARP TIPRL TKT TLE4 TLN1 TLNRD1 TM4SF1 TMA7 TMBIM4 TMBIM6 TMCO1 TMED10 TMED2 TMED3 TMED4 TMED5 TMED9 TMEM141 TMEM147 TMEM14B TMEM14C TMEM160 TMEM165 TMEM176A TMEM176B TMEM179B TMEM205 TMEM219 TMEM230 TMEM256 TMEM258 TMEM38B TMEM59 TMEM70 TMEM98 TMSB10 TMSB4X TMX2 TNFAIP2 TNFAIP3 TNFAIP6 TNFRSF12A TNFSF13B TNIP1 TNRC6B TNS1 TNXB TOB1 TOMM20 TOMM22 TOMM5 TOMM7 TOPORS TOR1AIP1 TP53RK TPBG TPD52 TPI1 TPM1 TPM2 TPM3 TPM4 TPP1 TPPP3 TPT1 TRA2A TRA2B TRAM1 TRAPPC1 TRAPPC11 TRAPPC4 TRDMT1 TRIB1 TRIM28 TRIM44 TRIM47 TRIP12 TRIR TRMT10C TRMT112 TRPS1 TSC22D1 TSC22D2 TSC22D3 TSHZ2 TSPAN13 TSPAN4 TSPO TSPO2 TSPYL2 TSR1 TSSC4 TSTD1 TTC3 TTC31 TTC32 TUBA1A TUBA1B TUBA1C TUBB TUBB2A TUBB4B TUBB6 TUFM TWIST2 TXLNG TXN TXNDC17 TXNIP TXNL1 TXNL4A TXNRD1 TYMP TYROBP UAP1 UBA2 UBA52 UBAP1 UBB UBC UBE2A UBE2B UBE2D1 UBE2D2 UBE2D3 UBE2G2 UBE2I UBE2K UBE2L3 UBE2L6 UBE2N UBE2R2 UBE2S UBE2V2 UBE2Z UBE3A UBL3 UBL5 UBQLN1 UBXN1 UBXN11 UFC1 UFD1 UGCG UGDH UGP2 UPP1 UQCC2 UQCC3 UQCR10 UQCR11 UQCRB UQCRC1 UQCRFS1 UQCRH UQCRQ USP12 USP14 USP36 USP47 USP53 USP7 UTP11 UTP18 UTP3 UTP4 UTP6 UTRN UXT VAMP2 VAMP5 VAMP8 VAPA VASN VBP1 VCAN VCL VCP VDAC1 VDAC2 VEGFA VIM VKORC1 VMP1 VPS26A VPS28 VPS29 WAC WAPL WASF2 WBP11 WBP4 WDR1 WDR33 WDR45B WDR46 WDR74 WDR82 WDR83OS WFDC1 WFDC2 WIPI1 WIPI2 WNT2 WSB1 XBP1 XRCC5 XRCC6 XRN2 YAF2 YBX1 YBX3 YES1 YIF1A YME1L1 YPEL2 YPEL5 YTHDC1 YTHDF2 YWHAB YWHAG YWHAH YWHAQ YWHAZ YY1 ZBTB20 ZBTB21 ZBTB43 ZC3H12A ZDHHC9 ZEB2 ZFAND2A ZFAND5 ZFAND6 ZFHX3 ZFHX4 ZFP36 ZFP36L1 ZFP36L2 ZFR ZFTRAF1 ZKSCAN1 ZNF106 ZNF24 ZNF331 ZNF593 ZNF622 ZNF644 ZNF706 ZNF800 ZNFX1 ZNHIT1 ZPR1 ZYX
Column: Table1.xlsx-Table_S3-Table_S3_List_of_marker_genes_of_Stromal_cells_subpopulations

Paper: PMC12116347 (part 1 of 3)
